Source: Rummagene, which extracts columns of genes from supplementary tables. Genes are given as human symbols even where the study used another organism, and not in the table's order.

Genes (6): CD83 CD86 FSCN1 HLA-A IRF8 STAT4
Column: ncomms7840-s1.pdf-1-Unnamed_0
Caption: Supplementary InformationSupplementary Figures 1-6 and Supplementary Table 1

Paper: PMC4423225
